Paper: PMC8421417 (part 3 of 3)
Source: Rummagene, which extracts columns of genes from supplementary tables. Genes are given as human symbols even where the study used another organism, and not in the table's order.

Column: 41467_2021_25624_MOESM6_ESM.xlsx-Gene_signatures-Unnamed_20
Caption: and PROSGenesis, we included (1) NEPC markers (Supplementary Fig. 1g), (2) a BRCAness gene signature**3**  Supplementary Data 3
Genes (199): KARS1, PSMA7, H2AZ1, RPL18, MRPL23, EIF1AX, PHB2, APEX1, HSPD1, DDX18, LSM7, TYMS, PSMD14, PSMC4, TARDBP, TOMM70, TUFM, RPL22, RPL14, SRPK1, HNRNPR, G3BP1, NAP1L1, NDUFAB1, EIF3D, ERH, EIF4G2, PSMD1, XPOT, RANBP1, RACK1, PABPC1, EIF3B, C1QBP, CDK4, CCT5, MRPL9, PABPC4, PGK1, RRP9, EXOSC7, PTGES3, KPNA2, MYC, XRCC6, RNPS1, NME1, VDAC3, DEK, GLO1, SRSF1, PSMC6, SMARCC1, TRA2B, CLNS1A, ODC1, PSMD8, POLE3, GSPT1, SSB, PA2G4, DUT, RPS2, SF3A1, XPO1, EIF4A1, NHP2, CDK2, RPS10, USP1, CUL1, HNRNPU, HNRNPD, CCNA2, PSMB2, ABCE1, UBE2L3, RRM1, CNBP, MCM6, PCBP1, NPM1, EIF4H, EIF2S2, CAD, PRPS2, HPRT1, NCBP1, NOLC1, PHB1, SNRPA, CCT2, CCT3, HDDC2, ORC2, NOP56, HDGF, GNL3, GOT2, PRPF31, RPS6, HNRNPA3, CANX, SRSF2, RAN, AP3S1, PSMA2, PRDX3, RPL34, PRDX4, SNRPD3, TXNL4A, PSMA1, PPM1G, MCM2, IFRD1, FAM120A, RPS3, TFDP1, HSPE1, CSTF2, PSMD7, MAD2L1, SRSF7, RPS5, HDAC2, RAD23B, NCBP2, FBL, CDC20, DDX21, STARD7, PSMA4, SRSF3, PPIA, CBX3, COPS5, SLC25A3, SET, PSMD3, HNRNPA2B1, ETF1, SNRPG, ILF2, SERBP1, U2AF1, SSBP1, EEF1B2, YWHAQ, HNRNPC, VDAC1, RUVBL2, ACP1, EIF2S1, SNRPB2, YWHAE, TRIM28, SNRPA1, SNRPD2, KPNB1, CDC45, PWP1, UBE2E1, CYC1, IARS1, POLD2, TCP1, IMPDH2, HSP90AB1, SNRPD1, COX5A, LDHA, BUB3, RSL1D1, RPLP0, MRPS18B, DHX15, SF3B3, MCM4, NOP16, HNRNPA1, CCT4, EIF4E, EPRS1, PSMB3, CCT7, PCNA, SRM, SYNCRIP, MCM7, PSMA6, UBA2, AIMP2, EIF3J, MCM5, LSM2, CTPS1, VBP1, RFC4

Column: 41467_2021_25624_MOESM6_ESM.xlsx-Gene_signatures-Unnamed_21
Caption: and PROSGenesis, we included (1) NEPC markers (Supplementary Fig. 1g), (2) a BRCAness gene signature**3**  Supplementary Data 3
Genes (58): RABEPK, SRM, PRMT3, SORD, UNG, NOC4L, PHB1, PLK4, BYSL, MYBBP1A, HK2, FASTKD4, NOP56, CDK4, PPAN, SUPV3L1, TMEM97, RRP9, MCM5, EXOSC5, GNL3, TFB2M, TCOF1, MRTO4, SLC19A1, NPM1, PUS1, HSPE1, MCM4, HSPD1, MAP3K6, MPHOSPH10, NIP7, DDX18, NDUFAF4, PA2G4, PLK1, UTP20, AIMP2, RRP12, IMP4, DCTPP1, SLC29A2, LAS1L, PPRC1, DUSP2, CBX3, NOP2, IPO4, FARSA, NOLC1, NOP16, WDR74, GRWD1, PES1, RCL1, MYC, WDR43

Column: 41467_2021_25624_MOESM6_ESM.xlsx-Gene_signatures-Unnamed_22
Caption: and PROSGenesis, we included (1) NEPC markers (Supplementary Fig. 1g), (2) a BRCAness gene signature**3**  Supplementary Data 3
Genes (78): TSTD1, LGALS3, SPINT2, ABHD14B, CLU, ERLN, IL17RE, ANXA3, SOX9, FXYD3, MME, TSPAN1, CMAS, ANXA2, AKAP13, ACSM3, PHLDA1, BEX1, ATP1B1, PPP1R1B, TXNIP, ALOX15, PDZK1IP1, KRT19, NANS, S100A1, ELF3, MECOM, ALAS1, CDH1, TRIM2, ID1, CLDN3, PLSCR1, CHPT1, KLF5, PAQR6, S100A11, BARX2, CRACR2B, GSTA4, CDK19, PPFIBP2, TSPAN8, KCNQ1, ATP6AP2, TACSTD2, CD9, BEX4, HOPX, APIP, LMO4, SBSPON, PLPP2, RAB11FIP1, CITED4, PRR15L, UPK1A, PGAP2, S100A14, STARD10, MMP7, CDK6, LRRC26, RHOU, RAB25, CEACAM1, LIMK2, ANO1, CASZ1, SMCO4, TSPAN33, PTGR1, GDPD1, CTSH, CLDN7, CHCHD10, SLC39A8
